Source: Rummagene, which extracts columns of genes from supplementary tables. Genes are given as human symbols even where the study used another organism, and not in the table's order.

Genes (21): AP2A1 AP2M1 CFL1 CLINT1 CLTA CLTB CLTC ERC1 ERC2 HEATR1 NONO OCRL PHETA1 PHETA2 PHLDB2 PKM PLEKHJ1 PRDX3 SAP30BP SFPQ SNX9
Column: elife02975s001.xlsx-1X-Unnamed_4
Caption: hits in the immunoprecipitates and revealed additional specific OCRL interactors (Figure 1—figure supplement 1; **Supplementary file 1A,B**)  List of OCRL interaction partners recovered through quantitative label-free mass spectrometry proteomics. (A) Specific interaction partners of OCRL from label-free pulldowns of HeLaM-GFP vs HeLaM-GFP-OCRL near endogenous levels. (B) Specific interaction partners of OCRL from label-free pulldowns of HeLaM-GFP vs HeLaM-GFP-OCRL at 5X endogenous levels.DOI: http://dx.doi.org/10.7554/eLife.02975.024

Genes (109): ACTBL2 ACTG1 AP1G1 AP2A1 AP2A2 AP2M1 ATG9A ATP2C1 B4GALT1 BMP2K CAPZA1 CAPZB CBX8 CHPT1 CLINT1 CLTA CLTB CLTC CLTCL1 CMYA5 DBN1 DNAJC13 EEF2 ELAVL1 ERC1 ERC2 EXOSC10 FLOT1 GAK GALNT2 GLG1 GLT8D1 GOLGA2 GOLGB1 GOLIM4 GOLM1 GOLT1B GOSR1 GOSR2 GTSE1 H1-10 HS2ST1 HSP90AA1 HSP90AB1 HSPD1 IGF2R LIMA1 LMO7 LPL MISP MLF2 MYH10 MYH9 MYL6 MYO1B MYO1C MYO1E NAPA NEXN NSF NUMB OCRL PHETA1 PHETA2 PHGDH PHLDB2 PICALM PIK3C2A PKM PLEC PLEKHJ1 PRDX3 PRRC2A RAB1A RAB6A RAB7A RAN REXO4 SCFD1 SEC13 SEC16A SEC22B SFN SLC35E1 SLC38A2 SLC3A2 SLC7A5 SMAP2 SNX9 SORBS2 SPTAN1 SPTBN1 STX10 STX8 SURF4 SYNPO TFRC TMED10 TMED9 TMOD3 TNK2 TPR TRIM27 USP7 VIM VPS45 VTI1B WNK1 ZFPL1
Column: elife02975s001.xlsx-5X-Unnamed_4

Paper: PMC4358339
